Paper: PMC7959530 (part 6 of 6)
Gene lists read by software from the paper's tables and supplementary files (Rummagene). Names were converted to human gene symbols, whatever the organism studied; row order is not kept.

Column: pnas.2009206117.sd03.xlsx-Enrichment_10_333_-_norm-Unnamed_5; pnas.2009206117.sd03.xlsx-Competition_4_332_-_norm-Unnamed_5
Genes (310): ACADVL, ACTB, ACTN1, ACTR2, ACTR3, ADAM10, ADH5, AK2, ALB, ALDOA, ANPEP, ANXA1, ANXA11, ANXA2, ANXA5, ANXA6, APEX1, ARHGDIB, ARPC1B, ARPC3, ATP1B3, ATP5F1A, ATP6V1A, B2M, BSG, BST1, BST2, C3, C5AR1, CALR, CAP1, CAPN1, CAPZB, CAT, CCL5, CCT7, CCT8, CD14, CD33, CD36, CD37, CD3E, CD3G, CD44, CD46, CD47, CD48, CD5, CD55, CD6, CD84, CD9, CD93, CDA, CDC42, CDC50A, CES1, CFL1, CLIC1, CLTC, CLU, CNN2, CORO1A, CORO1C, COTL1, CSRP1, CYBA, CYBB, DDX17, DDX39A, DPYSL2, ECHS1, EEF1A1, EEF2, EFEMP1, EIF4A1, EIF5A, ENO1, ESAM, ESD, ESYT1, EVI2B, EWSR1, F11R, F13A1, F2, F5, FBLN1, FCGR2A, FCGR3A, FCN1, FERMT3, FGA, FGB, FGG, FHL1, FLNA, FPR2, FUS, GAPDH, GDI2, GLIPR2, GLRX, GMFG, GNAI2, GNB1, GNB2, GP1BA, GP5, GP9, GPX1, GSN, GSR, GSTO1, GSTP1, H1-2, H1-4, H1-5, HADHA, HCLS1, HK1, HLA-A, HLA-B, HLA-DQA1, HLA-DQB1, HLA-DRA, HLA-DRB3, HMGB1, HMGB2, HMGCL, HNRNPA0, HNRNPA1, HNRNPA2B1, HNRNPA3, HNRNPAB, HNRNPC, HNRNPD, HNRNPH1, HNRNPH2, HNRNPH3, HNRNPK, HNRNPL, HNRNPU, HP1BP3, HSD17B10, HSP90AA1, HSP90AB1, HSPA5, HSPA8, HSPD1, ICAM2, ICAM3, IDH2, IFI16, ILK, ITGA2, ITGA2B, ITGA5, ITGA6, ITGAL, ITGAM, ITGAX, ITGB1, ITGB2, ITGB3, KHSRP, KPNB1, LASP1, LCP1, LDHA, LDHB, LGALS1, LGALS3, LILRB2, LIMS1, LSP1, LTA4H, LTBP1, LY6G6F, LYN, LYPLA2, MDH1, MDH2, MGST3, MMRN1, MNDA, MS4A1, MSN, MYADM, MYL6, MYO1G, NANS, NME1, NPM1, NPTN, NUCLEOLIN, P4HB, PARK7, PCBP1, PDCD6IP, PDHA1, PDIA3, PDLIM1, PEBP1, PECAM1, PEF1, PFN1, PGD, PGK1, PGLS, PKM, PLEK, PPA1, PPA2, PPBP, PPIA, PPIB, PPP2CA, PRDX1, PRDX3, PRDX5, PSME1, PSME2, PTBP1, PTPN6, PTPRC, PTPRCAP, PTPRJ, RAB14, RAB5C, RAB7A, RAC2, RAP1B, RBMX, RDH11, RHOA, RHOG, RNH1, RPL10, RPL12, RPL13, RPL14, RPL17, RPL23, RPL24, RPL4, RPL8, RPLP0, RPS11, RPS12, RPS16, RPS2, RPS23, RPS27A, RPS3, RPS3A, RPS6, RPS8, RPSA, RTN4, RUVBL1, S100A4, S100A6, S100A8, S100A9, SAMHD1, SELP, SERPINB1, SIGLEC9, SIRPA, SLC16A3, SLC25A3, SLC2A3, SLC3A2, SOD2, TAGLN2, TALDO1, TES, TGFB1, THBS1, TKT, TLN1, TLR2, TPI1, TPM3, TPM4, TREML1, TSPAN14, TUBA1A, TUBA4A, TUBB, TUBB1, TUFM, TWF2, TXN, UBA1, UQCRC1, VASP, VCL, VCP, VDAC2, VDAC3, VIM, VNN1, VNN2, WARS1, WDR1, XRCC5, YWHAZ, ZYX

Column: pnas.2009206117.sd03.xlsx-Competition_vs_Enrichment_360-Unnamed_3
Genes (336): ACADVL, ACTB, ACTN1, ACTR2, ACTR3, ADAM10, ADH5, AK2, ALB, ALDOA, ANPEP, ANXA1, ANXA11, ANXA2, ANXA5, ANXA6, APEX1, ARHGDIB, ARPC1B, ARPC3, ATP1B3, ATP5F1A, ATP6V1A, B2M, BSG, BST1, BST2, C3, C5AR1, CALR, CANX, CAP1, CAPN1, CAPZB, CAT, CCL5, CCT7, CCT8, CD14, CD180, CD33, CD36, CD37, CD3E, CD3G, CD44, CD46, CD47, CD48, CD5, CD55, CD6, CD84, CD9, CD93, CDA, CDC42, CDC50A, CES1, CFL1, CLIC1, CLTC, CLU, CNN2, CORO1A, CORO1C, COTL1, CSRP1, CTSB, CTSG, CYBA, CYBB, DDX17, DDX39A, DHX9, DPYSL2, ECHS1, EEF1A1, EEF2, EFEMP1, EIF4A1, EIF5A, ENO1, ERP29, ESAM, ESD, ESYT1, EVI2B, EWSR1, F11R, F13A1, F2, F5, FBLN1, FCGR2A, FCGR3A, FCN1, FERMT3, FGA, FGB, FGG, FHL1, FLNA, FPR2, FUS, GAPDH, GDI2, GLIPR2, GLRX, GMFG, GNAI2, GNB1, GNB2, GP1BA, GP5, GP9, GPX1, GSN, GSR, GSTO1, GSTP1, H1-2, H1-4, H1-5, HADHA, HCLS1, HK1, HLA-A, HLA-B, HLA-DQA1, HLA-DQB1, HLA-DRA, HLA-DRB3, HMGB1, HMGB2, HMGCL, HNRNPA0, HNRNPA1, HNRNPA2B1, HNRNPA3, HNRNPAB, HNRNPC, HNRNPD, HNRNPH1, HNRNPH2, HNRNPH3, HNRNPK, HNRNPL, HNRNPM, HNRNPU, HP1BP3, HSD17B10, HSP90AA1, HSP90AB1, HSP90B1, HSPA5, HSPA8, HSPD1, ICAM2, ICAM3, IDH2, IFI16, IFI30, ILK, ITGA2, ITGA2B, ITGA5, ITGA6, ITGAL, ITGAM, ITGAX, ITGB1, ITGB2, ITGB3, KHSRP, KPNB1, KRT10, KRT2, LASP1, LCP1, LDHA, LDHB, LGALS1, LGALS3, LILRB2, LIMS1, LMNB1, LSP1, LTA4H, LTBP1, LY6G6F, LYN, LYPLA2, LYZ, MCCC1, MDH1, MDH2, MGST3, MMRN1, MNDA, MPO, MS4A1, MSN, MYADM, MYH9, MYL6, MYO1G, NANS, NME1, NPM1, NPTN, NUCLEOLIN, P4HB, PARK7, PARP1, PCBP1, PDCD6IP, PDHA1, PDIA3, PDIA6, PDLIM1, PEBP1, PECAM1, PEF1, PFN1, PGD, PGK1, PGLS, PKM, PLBD1, PLEK, PPA1, PPA2, PPBP, PPIA, PPIB, PPP2CA, PRDX1, PRDX2, PRDX3, PRDX5, PRG2, PRTN3, PSME1, PSME2, PTBP1, PTGS1, PTPN6, PTPRC, PTPRCAP, PTPRJ, RAB14, RAB5C, RAB7A, RAC2, RAP1B, RBMX, RDH11, RHOA, RHOG, RNH1, RPL10, RPL12, RPL13, RPL14, RPL17, RPL23, RPL24, RPL4, RPL8, RPLP0, RPN1, RPS11, RPS12, RPS16, RPS2, RPS23, RPS27A, RPS3, RPS3A, RPS6, RPS8, RPSA, RTN4, RUVBL1, S100A4, S100A6, S100A8, S100A9, SAMHD1, SELP, SERPINB1, SIGLEC9, SIRPA, SLC16A3, SLC25A3, SLC2A3, SLC3A2, SLC4A1, SOD2, TAGLN2, TALDO1, TES, TGFB1, THBS1, TKT, TLN1, TLR2, TPI1, TPM3, TPM4, TPP1, TREML1, TSPAN14, TUBA1A, TUBA4A, TUBB, TUBB1, TUFM, TWF2, TXN, UBA1, UQCRC1, VASP, VCL, VCP, VDAC2, VDAC3, VIM, VNN1, VNN2, WARS1, WDR1, XRCC5, YWHAZ, ZYX

Column: pnas.2009206117.sd03.xlsx-Competition_vs_Enrichment_360-Unnamed_5
Genes (343): ACADVL, ACTB, ACTN1, ACTR2, ACTR3, ADAM10, ADH5, AK2, ALB, ALDOA, ANPEP, ANXA1, ANXA11, ANXA2, ANXA5, ANXA6, APEX1, ARHGDIB, ARPC1B, ARPC3, ASAH1, ATP1B3, ATP5F1A, ATP6V1A, B2M, BSG, BST1, BST2, BTD, C3, C5AR1, CALR, CANX, CAP1, CAPN1, CAPZB, CAT, CCL5, CCT7, CCT8, CD14, CD180, CD33, CD36, CD37, CD3E, CD3G, CD44, CD46, CD47, CD48, CD5, CD55, CD6, CD84, CD9, CD93, CDA, CDC42, CDC50A, CES1, CFL1, CLIC1, CLTC, CLU, CNN2, CORO1A, CORO1C, COTL1, CSRP1, CTSB, CTSG, CTSH, CYBA, CYBB, DDX17, DDX39A, DHX9, DPYSL2, ECHS1, EEF1A1, EEF2, EFEMP1, EIF4A1, EIF5A, ENO1, ERP29, ESAM, ESD, ESYT1, EVI2B, EWSR1, F11R, F13A1, F2, F5, FBLN1, FCGR2A, FCGR3A, FCN1, FERMT3, FGA, FGB, FGG, FHL1, FLNA, FPR2, FUS, GAPDH, GDI2, GGH, GLIPR2, GLRX, GMFG, GNAI2, GNB1, GNB2, GP1BA, GP5, GP9, GPX1, GSN, GSR, GSTO1, GSTP1, H1-2, H1-4, H1-5, HADHA, HCLS1, HEXB, HK1, HLA-A, HLA-B, HLA-DQA1, HLA-DQB1, HLA-DRA, HLA-DRB3, HMGB1, HMGB2, HMGCL, HNRNPA0, HNRNPA1, HNRNPA2B1, HNRNPA3, HNRNPAB, HNRNPC, HNRNPD, HNRNPH1, HNRNPH2, HNRNPH3, HNRNPK, HNRNPL, HNRNPM, HNRNPU, HP1BP3, HSD17B10, HSP90AA1, HSP90AB1, HSP90B1, HSPA5, HSPA8, HSPD1, ICAM2, ICAM3, IDH2, IFI16, IFI30, ILK, ITGA2, ITGA2B, ITGA5, ITGA6, ITGAL, ITGAM, ITGAX, ITGB1, ITGB2, ITGB3, KHSRP, KPNB1, KRT1, KRT10, KRT2, KRT9, LASP1, LCP1, LDHA, LDHB, LGALS1, LGALS3, LILRB2, LIMS1, LMNB1, LSP1, LTA4H, LTBP1, LY6G6F, LYN, LYPLA2, LYZ, MCCC1, MDH1, MDH2, MGST3, MMRN1, MNDA, MPO, MS4A1, MSN, MYADM, MYH9, MYL6, MYO1G, NANS, NME1, NPM1, NPTN, NUCLEOLIN, P4HB, PARK7, PARP1, PCBP1, PDCD6IP, PDHA1, PDIA3, PDIA6, PDLIM1, PEBP1, PECAM1, PEF1, PFN1, PGD, PGK1, PGLS, PKM, PLEK, PPA1, PPA2, PPBP, PPIA, PPIB, PPP2CA, PRDX1, PRDX2, PRDX3, PRDX5, PRG2, PRTN3, PSME1, PSME2, PTBP1, PTGS1, PTPN6, PTPRC, PTPRCAP, PTPRJ, RAB14, RAB5C, RAB7A, RAC2, RAP1B, RBMX, RDH11, RHOA, RHOG, RNH1, RPL10, RPL12, RPL13, RPL14, RPL17, RPL23, RPL24, RPL4, RPL8, RPLP0, RPN1, RPS11, RPS12, RPS16, RPS2, RPS23, RPS27A, RPS3, RPS3A, RPS6, RPS8, RPSA, RTN4, RUVBL1, S100A4, S100A6, S100A8, S100A9, SAMHD1, SCPEP1, SELP, SERPINB1, SIGLEC9, SIRPA, SLC16A3, SLC25A3, SLC2A3, SLC3A2, SLC4A1, SOD2, TAGLN2, TALDO1, TES, TGFB1, THBS1, TKT, TLN1, TLR2, TPI1, TPM3, TPM4, TPP1, TREML1, TSPAN14, TUBA1A, TUBA4A, TUBB, TUBB1, TUFM, TWF2, TXN, UBA1, UQCRC1, VASP, VCL, VCP, VDAC2, VDAC3, VIM, VNN1, VNN2, WARS1, WDR1, XRCC5, YWHAZ, ZYX

Column: pnas.2009206117.sd03.xlsx-Competition_vs_Enrichment_360-Unnamed_9
Genes (335): ACADVL, ACTB, ACTN1, ACTR2, ACTR3, ADAM10, ADH5, AK2, ALB, ALDOA, ANPEP, ANXA1, ANXA11, ANXA2, ANXA5, ANXA6, APEX1, ARHGDIB, ARPC1B, ARPC3, ATP1B3, ATP5F1A, ATP6V1A, B2M, BSG, BST1, BST2, C3, C5AR1, CALR, CANX, CAP1, CAPN1, CAPZB, CAT, CCL5, CCT7, CCT8, CD14, CD180, CD33, CD36, CD37, CD3E, CD3G, CD44, CD46, CD47, CD48, CD5, CD55, CD6, CD84, CD9, CD93, CDA, CDC42, CDC50A, CES1, CFL1, CLIC1, CLTC, CLU, CNN2, CORO1A, CORO1C, COTL1, CSRP1, CTSB, CTSG, CYBA, CYBB, DDX17, DDX39A, DHX9, DPYSL2, ECHS1, EEF1A1, EEF2, EFEMP1, EIF4A1, EIF5A, ENO1, ERP29, ESAM, ESD, ESYT1, EVI2B, EWSR1, F11R, F13A1, F2, F5, FBLN1, FCGR2A, FCGR3A, FCN1, FERMT3, FGA, FGB, FGG, FHL1, FLNA, FPR2, FUS, GAPDH, GDI2, GLIPR2, GLRX, GMFG, GNAI2, GNB1, GNB2, GP1BA, GP5, GP9, GPX1, GSN, GSR, GSTO1, GSTP1, H1-2, H1-4, H1-5, HADHA, HCLS1, HK1, HLA-A, HLA-B, HLA-DQA1, HLA-DQB1, HLA-DRA, HLA-DRB3, HMGB1, HMGB2, HMGCL, HNRNPA0, HNRNPA1, HNRNPA2B1, HNRNPA3, HNRNPAB, HNRNPC, HNRNPD, HNRNPH1, HNRNPH2, HNRNPH3, HNRNPK, HNRNPL, HNRNPM, HNRNPU, HP1BP3, HSD17B10, HSP90AA1, HSP90AB1, HSP90B1, HSPA5, HSPA8, HSPD1, ICAM2, ICAM3, IDH2, IFI16, IFI30, ILK, ITGA2, ITGA2B, ITGA5, ITGA6, ITGAL, ITGAM, ITGAX, ITGB1, ITGB2, ITGB3, KHSRP, KPNB1, KRT10, KRT2, LASP1, LCP1, LDHA, LDHB, LGALS1, LGALS3, LILRB2, LIMS1, LMNB1, LSP1, LTA4H, LTBP1, LY6G6F, LYN, LYPLA2, LYZ, MCCC1, MDH1, MDH2, MGST3, MMRN1, MNDA, MPO, MS4A1, MSN, MYADM, MYH9, MYL6, MYO1G, NANS, NME1, NPM1, NPTN, NUCLEOLIN, P4HB, PARK7, PARP1, PCBP1, PDCD6IP, PDHA1, PDIA3, PDIA6, PDLIM1, PEBP1, PECAM1, PEF1, PFN1, PGD, PGK1, PGLS, PKM, PLEK, PPA1, PPA2, PPBP, PPIA, PPIB, PPP2CA, PRDX1, PRDX2, PRDX3, PRDX5, PRG2, PRTN3, PSME1, PSME2, PTBP1, PTGS1, PTPN6, PTPRC, PTPRCAP, PTPRJ, RAB14, RAB5C, RAB7A, RAC2, RAP1B, RBMX, RDH11, RHOA, RHOG, RNH1, RPL10, RPL12, RPL13, RPL14, RPL17, RPL23, RPL24, RPL4, RPL8, RPLP0, RPN1, RPS11, RPS12, RPS16, RPS2, RPS23, RPS27A, RPS3, RPS3A, RPS6, RPS8, RPSA, RTN4, RUVBL1, S100A4, S100A6, S100A8, S100A9, SAMHD1, SELP, SERPINB1, SIGLEC9, SIRPA, SLC16A3, SLC25A3, SLC2A3, SLC3A2, SLC4A1, SOD2, TAGLN2, TALDO1, TES, TGFB1, THBS1, TKT, TLN1, TLR2, TPI1, TPM3, TPM4, TPP1, TREML1, TSPAN14, TUBA1A, TUBA4A, TUBB, TUBB1, TUFM, TWF2, TXN, UBA1, UQCRC1, VASP, VCL, VCP, VDAC2, VDAC3, VIM, VNN1, VNN2, WARS1, WDR1, XRCC5, YWHAZ, ZYX

Column: pnas.2009206117.sd03.xlsx-333-Unnamed_1
Genes (309): ACADVL, ACTB, ACTN1, ACTR2, ACTR3, ADAM10, ADH5, AK2, ALB, ALDOA, ANPEP, ANXA1, ANXA11, ANXA2, ANXA5, ANXA6, APEX1, ARHGDIB, ARPC1B, ARPC3, ATP1B3, ATP5F1A, ATP6V1A, B2M, BSG, BST1, BST2, C3, C5AR1, CALR, CAP1, CAPN1, CAPZB, CAT, CCL5, CCT7, CCT8, CD14, CD33, CD36, CD37, CD3E, CD3G, CD44, CD46, CD47, CD48, CD5, CD55, CD6, CD84, CD9, CD93, CDA, CDC42, CDC50A, CES1, CFL1, CLIC1, CLTC, CLU, CNN2, CORO1A, CORO1C, COTL1, CSRP1, CYBA, CYBB, DDX17, DDX39A, DPYSL2, ECHS1, EEF1A1, EEF2, EFEMP1, EIF4A1, EIF5A, ENO1, ESAM, ESD, ESYT1, EVI2B, EWSR1, F11R, F13A1, F2, F5, FBLN1, FCGR2A, FCGR3A, FCN1, FERMT3, FGA, FGB, FGG, FHL1, FLNA, FPR2, FUS, GAPDH, GDI2, GLIPR2, GLRX, GMFG, GNAI2, GNB1, GNB2, GP1BA, GP5, GP9, GPX1, GSN, GSR, GSTO1, GSTP1, H1-2, H1-4, H1-5, HADHA, HCLS1, HK1, HLA-A, HLA-B, HLA-DQA1, HLA-DQB1, HLA-DRA, HLA-DRB3, HMGB1, HMGB2, HMGCL, HNRNPA0, HNRNPA1, HNRNPA2B1, HNRNPA3, HNRNPAB, HNRNPC, HNRNPD, HNRNPH1, HNRNPH2, HNRNPH3, HNRNPK, HNRNPL, HNRNPU, HP1BP3, HSD17B10, HSP90AA1, HSP90AB1, HSPA5, HSPA8, HSPD1, ICAM2, ICAM3, IDH2, IFI16, ILK, ITGA2, ITGA2B, ITGA5, ITGA6, ITGAL, ITGAM, ITGAX, ITGB1, ITGB2, ITGB3, KHSRP, KPNB1, LASP1, LCP1, LDHA, LDHB, LGALS1, LGALS3, LILRB2, LIMS1, LSP1, LTA4H, LTBP1, LY6G6F, LYN, LYPLA2, MDH1, MDH2, MGST3, MMRN1, MNDA, MS4A1, MSN, MYADM, MYL6, MYO1G, NANS, NME1, NPM1, NPTN, NUCLEOLIN, P4HB, PARK7, PCBP1, PDCD6IP, PDHA1, PDIA3, PDLIM1, PEBP1, PECAM1, PEF1, PFN1, PGD, PGK1, PGLS, PKM, PLEK, PPA1, PPA2, PPIA, PPIB, PPP2CA, PRDX1, PRDX3, PRDX5, PSME1, PSME2, PTBP1, PTPN6, PTPRC, PTPRCAP, PTPRJ, RAB14, RAB5C, RAB7A, RAC2, RAP1B, RBMX, RDH11, RHOA, RHOG, RNH1, RPL10, RPL12, RPL13, RPL14, RPL17, RPL23, RPL24, RPL4, RPL8, RPLP0, RPS11, RPS12, RPS16, RPS2, RPS23, RPS27A, RPS3, RPS3A, RPS6, RPS8, RPSA, RTN4, RUVBL1, S100A4, S100A6, S100A8, S100A9, SAMHD1, SELP, SERPINB1, SIGLEC9, SIRPA, SLC16A3, SLC25A3, SLC2A3, SLC3A2, SOD2, TAGLN2, TALDO1, TES, TGFB1, THBS1, TKT, TLN1, TLR2, TPI1, TPM3, TPM4, TREML1, TSPAN14, TUBA1A, TUBA4A, TUBB, TUBB1, TUFM, TWF2, TXN, UBA1, UQCRC1, VASP, VCL, VCP, VDAC2, VDAC3, VIM, VNN1, VNN2, WARS1, WDR1, XRCC5, YWHAZ, ZYX

Column: pnas.202009206.nxml--Gene_name
Caption: of 333 proteins that were consistently and significantly enriched across three replicates (Fig. 6A, **Table 2**)  Abbreviated list of galectin-3 interactors in PBMCs determined by proximity labeling and quantitative MSESAMNPTNPPBPGP9CD36SLC3A2FBLN1CCL5CD44CD47TLR2CD9CD3GCD3ESLC2A3MS4A1GP1BATLT-1
Genes (18): CCL5, CD36, CD3E, CD3G, CD44, CD47, CD9, ESAM, FBLN1, GP1BA, GP9, MS4A1, NPTN, PPBP, SLC2A3, SLC3A2, TLR2, TREML1
